Paper: PMC3983904
Gene lists read by software from the paper's tables and supplementary files (Rummagene). Names were converted to human gene symbols, whatever the organism studied; row order is not kept.

Column: 1939-4551-7-6.nxml--Manu-facturer
Caption: Position Paper [9] included 60 RDBPCs trials conducted with SLIT. From then through June 20**1**  Randomized, double-blind, placebo-controlled trials of SLIT performed since 2009STAGREANAALKTORARTALLZHEMSD
Genes (5): ALK, BCR, BTG3, EMD, RORC
